Paper: PMC10186539
Gene lists read by software from the paper's tables and supplementary files (Rummagene). Names were converted to human gene symbols, whatever the organism studied; row order is not kept.

Column: jgo-14-02-1019.nxml--mRNA
Caption: 24 mRNA-miRNA-lncRNA triple regulatory ceRNA network as a potential regulatory network for gastric carcinoma (**Table 4**)  Components of ceRNAsCOL1A1COL6A3BGNMMP7COL4A1COL4A2SERPINH1
Genes (7): BGN, COL1A1, COL4A1, COL4A2, COL6A3, MMP7, SERPINH1
